Source: Rummagene, which extracts columns of genes from supplementary tables. Genes are given as human symbols even where the study used another organism, and not in the table's order.

Genes (6): IDI1, INSIG1, PPIA, SQLE, SREBF1, SREBF2
Column: 42003_2025_9124_MOESM1_ESM.pdf-0-Primer_sequences_for_RT-qPCR_validation

Genes (6): APOE, FOXO3, INSIG1, PPIA, SREBF1, SREBF2
Column: 42003_2025_9124_MOESM1_ESM.pdf-0-Unnamed_2

Genes (33): ALX1, BCL3, BCL6, CREB3L4, E2F5, ELK3, ESRRB, ETV5, FLI1, FOSB, FOXK1, FOXO4, GCM1, HIC1, HNF1B, HOXC8, LEF1, MAFF, MAFG, MYC, MYRFL, NFX1, POU2F3, PPARD, PPARG, SREBF1, STAT6, TEAD2, TEAD3, TFDP2, THRA, TSC22D1, VDR
Column: 42003_2025_9124_MOESM2_ESM.xlsx-ArabianC_Cortex_DE_TFs-Unnamed_1

Genes (18): ALX1, BCL6, E2F5, ESRRB, ETV5, GCM1, HNF1B, HOXC8, MAFF, MYC, MYRFL, POU2F3, PPARD, PPARG, TEAD2, TEAD3, TFDP2, THRA
Column: 42003_2025_9124_MOESM2_ESM.xlsx-ArabianC_Cortex_DehVsCon_DE_TF-Unnamed_1

Genes (20): CREB3L4, E2F5, ELK3, ESRRB, FLI1, FOSB, FOXK1, FOXO4, HIC1, HNF1B, HOXC8, LEF1, MAFG, MYRFL, NFX1, PPARG, SREBF1, STAT6, THRA, TSC22D1
Column: 42003_2025_9124_MOESM2_ESM.xlsx-ArabianC_Cortex_RehVsDeh_DE_TF-Unnamed_1

Genes (7): E2F5, ESRRB, HNF1B, HOXC8, MYRFL, PPARG, THRA
Column: 42003_2025_9124_MOESM2_ESM.xlsx-ArabianC_Cortex_DE_TFs_Overlaps-Unnamed_3

Genes (21): ARNT2, CREM, DBP, E2F5, FLI1, FOXK1, FOXP4, GATA2, GPBP1, MYRFL, NKX3-1, NR2C1, PPARD, RXRG, SREBF1, SREBF2, STAT4, TFAP2C, TP53, ZBTB17, ZNF219
Column: 42003_2025_9124_MOESM2_ESM.xlsx-ArabianC_Med_DE_TF-Unnamed_1

Genes (6): DBP, MYRFL, NR2C1, RXRG, SREBF2, TP53
Column: 42003_2025_9124_MOESM2_ESM.xlsx-ArabianC_Med_DehVsCon_DE_TF-Unnamed_1

Genes (17): ARNT2, CREM, E2F5, FLI1, FOXK1, GATA2, GPBP1, MYRFL, NKX3-1, NR2C1, PPARD, SREBF1, SREBF2, STAT4, TFAP2C, ZBTB17, ZNF219
Column: 42003_2025_9124_MOESM2_ESM.xlsx-ArabianC_Med_RehVsDeh_DE_TF-Unnamed_1

Genes (34): AHCTF1, ALX4, CEBPE, EPAS1, FOXA2, FOXJ2, FOXJ3, FOXN2, FOXN4, GATA4, GRHL2, HES6, MEOX1, MYCL, MYOG, NFE2L1, NFIC, NKX2-1, NKX2-5, NKX6-2, NOBOX, NR5A2, PITX1, POU4F1, RARB, RFX1, SMAD4, TBX20, TBX22, TBX4, TBX5, TFCP2L1, TSC22D4, ZIC3
Column: 42003_2025_9124_MOESM3_ESM.xlsx-Regulon_index_by_species-Unnamed_1

Paper: PMC12663168
